Source: Rummagene, which extracts columns of genes from supplementary tables. Genes are given as human symbols even where the study used another organism, and not in the table's order.

Genes (7): C9, C5, C3, C2, C4A, C6, C7
Column: SC-015-D3SC06444A.nxml--Unnamed_1

Paper: PMC10952084
